Paper: PMC11341856
Gene lists read by software from the paper's tables and supplementary files (Rummagene). Names were converted to human gene symbols, whatever the organism studied; row order is not kept.

Column: 41467_2024_51694_MOESM7_ESM.xlsx-Sheet1-Supplementary_Data_4_Sequences_of_qPCR_primers_used_in_this_study
Genes (11): ASCL1, UBQLN3, NTF3, MYOD1, SMARCA4, HBD, TRIM22, HBE1, IL1RN, GAPDH, HBB
